Paper: PMC10188209
Gene lists read by software from the paper's tables and supplementary files (Rummagene). Names were converted to human gene symbols, whatever the organism studied; row order is not kept.

Column: Table_4.xls-downregulated_lncRNA-Ensembl
Caption: lncRNAs were identified in LSCC samples compared to normal samples ( Figure 2B and **Table S4**)  Click here for additional data file
Genes (922): TMEM178A, BSPRY, DEPTOR, SPX, TNMD, MIEF2, F10, KCNT1, ALDH1A2, TMEM182, ACOX2, TIAM1, TMPRSS2, KLHDC8B, CMYA5, MUC16, AZGP1, HEPACAM2, ZFP36, SPRR3, TLE2, LMO7, C4BPB, GOT1, ATP6V0A4, NIBAN2, EBF1, SLC1A1, PRICKLE4, GAS7, RNF123, NEK10, CTNNA3, GADL1, JAM2, TRIM6, CLIC5, VAV3, GNAT1, SPNS3, DLG3, TSGA10, TLCD3B, INPP5A, CGNL1, MTF1, WNK4, BRINP1, CHL1, RAET1E, ACTN2, IL1R2, FMO5, KLF15, PEBP4, SLC30A2, MRAP, SASH1, RANBP9, TSPAN6, EYA1, LPIN1, PADI1, FABP3, STXBP5, AGL, SERPINA3, FAM149A, SRPX2, NR3C2, RHAG, SLC15A2, MAPKAPK3, FAM81B, EPB41L1, LIAT1, DGAT2, GNAL, CRYBG2, VPS4B, FCGBP, MAB21L3, AFDN, NEBL, TM7SF2, GPX3, ATOH8, MEIG1, FOS, RAB10, WFDC2, ARX, OTC, ANKS1B, SLC37A1, CTNNA2, SNED1, SLC34A2, EHF, C8orf74, VPS13D, ART1, SPAG17, SVIP, TMEM132B, NCOA7, GRAMD2B, AGR2, SMIM5, BOC, SHROOM3, MYRIP, PPP2R2A, FRMD4B, KLHL41, CEP15, S100A16, CAPN1, CYP4B1, PHKG1, ADARB2, ZNF662, ZNF385D, UACA, ZNF860, TMCO4, IL1RN, ALDH6A1, MTMR8, SUOX, ZNF880, FRMD3, CARD14, IRAG2, KIAA0232, SLC44A4, CLDN11, DCT, SIM2, C10orf71, GRHL3, FUT2, ABI3BP, ACOT11, MAST4, LHFPL4, TRIM63, KRT23, MYL3, NKX6-2, ARHGAP27, C8orf34, LRP10, ANKRD31, ZMYND10, ANXA11, MGLL, EPHA1, PLIN5, BAZ2B, EGF, MSRA, ANKRD62, C1QTNF3, MUC4, LNX1, TMEM184A, EYA2, SLC7A14, MPP7, PGD, A2ML1, SNX24, TF, TGM3, PNPLA7, ZNF677, KAT2B, B3GNT7, GRAMD1C, SCEL, MTHFR, LRRC31, CEACAM7, NPEPPS, GFAP, GALE, KLF6, GRIA4, DNAH12, SYT8, ME3, HIGD1A, EEA1, CES2, FAM3B, LEPR, C11orf52, CD1E, FAM107A, CIMAP3, VLDLR, EPB41L3, PGM5, CLDN4, TCAIM, ANKRD20A1, MYOM1, MUC7, CRYL1, IL33, CCNG2, GCOM1, DHRS1, CDKN2AIP, SPEG, EPS8L3, UNC80, FAM13C, TPM2, SYPL2, NBEA, CAMK2A, SLC13A4, WDR49, XDH, ABCA9, TGFBR3, HOPX, CFH, ADCY6, RARG, PRH1, CAB39L, NFIX, MUC1, NDRG2, TCP11L2, SELENBP1, SLC44A3, AQP4, NAAA, CIMIP6, AKAP14, MAOA, TMC5, KLHDC8A, HCN1, RAB11FIP1, ACADL, AIF1L, GBE1, STN1, AOC1, GRIK3, ZSCAN18, CLCN1, AMPD1, CLCA4, BCL2L15, KIF9, FMO2, SPATA6, NAT1, PLP1, RAB11A, DIO1, GRPEL2, PDE1A, USP6NL, TCEAL2, MBNL3, UPRT, TSPAN1, KATNIP, SNTG2, NUCB2, SPMIP6, PLA2G2A, RELCH, HMGN5, CRY2, TOB1, C7, MAGIX, ATP2B2, ZDHHC13, B3GALT5, CYP3A4, CCDC125, PDZRN3, CIMIP2B, MYOT, KLF5, HNF4G, SVIL, CAMK2N1, NIPSNAP3B, JPH1, UPK2, TNS1, GMDS, NEK5, C1orf87, QARS1, SLC5A9, ABCD3, LYVE1, PBX1, MAL, PHACTR4, RGS7BP, PDCD4, AFF3, ERBB3, ABLIM2, SPATA18, CCDC186, NME5, ASAP3, SERPINB2, ECRG4, SCGB3A2, FUT3, CTTNBP2, FAM221A, KCNA1, TMEM35A, KIF1B, CAMK2B, CRYAB, MLIP, GALNT7, EFHC2, BPIFB1, SPAG1, TC2N, MITF, FYB2, NFIA, ADGRD1, RAPSN, SEC24C, FHL1, ATP2A2, GMPR, KCTD6, PDCD6IP, ASB8, RALGPS2, TTPA, IPCEF1, MRO, TRIM7, CPEB4, PPM1L, CACNB4, SYT4, FHIT, ADAMTSL4, RASAL2, PCOLCE2, SH3YL1, GPR78, OCLN, CNTN4, CFI, ST6GALNAC1, GULP1, LIPE, CCDC178, KLHL2, UFL1, CDH22, SPINK5, NSUN7, ZNF425, ALDH3B2, ADHFE1, CLEC3B, TMPRSS4, MYEOV, TOM1L2, ACKR2, TPCN1, EPHA2, PPP1R12B, KBTBD12, HECW2, ASPG, ATP2A1, PAFAH2, CKMT2, NR4A1, ANKRD22, RBM47, PRKN, DMGDH, DOC2B, TMEM100, RAB17, PIGR, TECRL, TRIP10, JSRP1, RAB25, SGCA, ICA1, DNAI1, GPRC5A, OMG, CRAT, FMN1, ASTN1, CHD9NB, TOGARAM2, ATP10B, MROH6, CA13, EIF4E3, FAM107B, EPN3, MUC13, TMC1, CDH26, HSPB8, TMEM79, PIK3C2B, CAPN3, SCIN, EMP1, CASQ2, UGT2A1, CLIP1, PAK3, MEIS1, CRYM, ANK1, ZBTB16, IL34, CFAP99, PDLIM5, ACOX3, CALR3, SPRY1, ZNF608, GFRA1, MYOM3, IL18, VWA3B, LRRC3B, IGDCC4, TMOD3, ERBB4, KCNJ3, RBM20, F3, ARG2, CTNNA1, PDE2A, TJP3, GADD45G, ZBTB7B, ARHGAP6, ABLIM1, SMYD1, ZNF106, CRIP2, CTNND2, SLC16A9, GOLPH3L, PLEKHA6, SLC16A7, FOXO4, RRAGD, ERMP1, S100A14, NT5C2, PRSS22, ACSM3, TPRG1, SORBS1, ADGRG6, NYNRIN, VWA7, ALDH3A1, SERPINB11, SPAG6, SPINK7, KY, DPP6, ATP1A2, PLEKHA7, GBX1, FGF6, ENTREP1, STAU2, ELF3, RND3, TACC2, LCN6, FAM174B, LTA4H, FAM135A, COQ8A, MBOAT2, PIGN, CHP1, CYSLTR1, TXN, DENND2C, SLC25A23, RAB27A, KEL, CEACAM1, COLQ, GALR1, TMF1, MAN1C1, ZNF471, PKNOX2, AGFG2, SCN2B, SLC9A8, CAV3, LYNX1, ANO5, AKAP12, KRT7, RIMS1, AKAP19, TRIM31, ITGB1BP2, EPB41L4A, PI16, PRUNE2, SGSM1, TRIM29, CCDC69, ACSS3, SYTL4, MECOM, SAMD10, DTNA, USP54, SYTL2, GAS2, GNE, SH3GL3, DLG2, EPS8L1, NMU, KIF1C, GPD1, OBSCN, DDX25, ANKRD30BL, NUDT12, CYP11A1, BNIPL, AMOT, RPL3L, GALNT12, C9orf152, ZNF415, MYLK3, KSR1, ZDHHC15, KCNT2, NIPAL1, ZC2HC1C, RYR3, RIC3, KLK11, CLDN7, OGN, CUL3, OGFRL1, EPHX2, SORCS1, ASRGL1, PACRG, USP9Y, ABLIM3, ANKRD23, AHNAK, ACADSB, PITPNM3, MPC1, NCMAP, LOC441239, CHRNA10, ANXA9, TMEM40, DMD, C1QTNF7, TMEM125, BRINP2, TCN1, MPZL2, ASAH1, ACP3, ROPN1B, RP1L1, MYO18B, TMEM144, ALAD, MAGI1, ROBO2, ADH1A, DEGS2, ZDHHC21, CRYBG3, MFAP4, AQP7, ESPL1, AKAP6, ADCY2, SNX31, PIM1, PADI2, CXXC5, DPYD, PLAC8, SORT1, ST3GAL4, SYNE1, LAMB4, CLUL1, TMEM238L, ISL1, MAPT, ALDH9A1, ARHGAP10, CYP2E1, ITM2A, ECM1, CCNYL1, ADGRF1, KRT12, MYO18A, PITX1, ACADM, RCVRN, TJP2, ASB4, PGM1, RBM24, LMBRD1, RIIAD1, PLCL1, LIMCH1, CPAMD8, SIAE, MUC19, STYXL2, PRSS3, SH3TC2, TEC, GLOD5, CERT1, CA6, UGP2, CLVS1, ANGPTL7, ITLN1, PLEKHB1, SEMA3E, ADGRL2, NRG2, SERPINB1, C6, CFTR, CFP, LGALS9C, KCNB1, VTCN1, ACAA1, CIDEB, MUC20, PIK3C2G, PARP4, KLRF1, DPF3, TMEM143, FGF7, KRT78, EMCN, SSBP2, LCN2, DUOXA1, NIPAL2, YPEL2, CKMT1A, MKRN2OS, NTF3, DUOX1, B3GNT8, GGTA1, WWC1, BEST3, ITSN2, ALS2CL, RELN, TRMT9B, C6orf58, RNF125, ANXA1, TLR5, ALDH1L1, GPM6A, CXCL12, FAR1, SORBS2, ASB2, PLEKHM1, DOCK9, EXTL1, STK33, CADM2, SULT2B1, BCKDHB, FGF14, PAX1, SECISBP2L, ESRRG, TP53I3, MNS1, TTYH1, IL19, MYL1, UCP3, LRRC2, COBL, ATP13A4, VSIG10L, TSPAN8, SLC11A2, CYP3A5, PLEKHS1, SVOPL, ZNF431, ABO, LGI1, KCNQ4, BTBD8, CYP4X1, MORN5, ITPRID1, PSCA, RAB27B, CCNG1, ACOX1, DIO2, CA10, NLRX1, MINDY1, MYOZ3, S100P, ABR, CAPN9, CLCN3, INSYN1, DOK5, MXD1, TMEM80, GNA14, TMEM45B, KLHDC1, THSD4, IGSF10, SLC2A10, SCNN1A, PODN, MACC1, PPP1R27, KIF21A, PIH1D2, ARHGEF10L, TESC, SMPD3, PMM1, FAAH2, NEURL1, NDNF, AOX1, CD300LG, LTF, CCDC141, SLIT3, GOLGA4, ABCA5, RERGL, MGST2, ACACB, LRRK2, LGALS3, MMEL1, MAPK3, SIDT1, EYA4, GSTA5, FNDC5, LMO2, ZNF717, TLR3, SLC25A21, PPARGC1A, COL14A1, SLK, S100A1, GP2, KCNJ11, ABHD5, FAXDC2, CAST, TMEM220, CRACDL, RORA, DUSP5, CCDC60, ROPN1L, EGR3, PRR4, STRADB, GALNT16, PDZD2, TTC39A, LPAR6, CACNA1D, SLC4A4, NEB, ELOVL6, CCDC9B, GCNT3, GALNT5, PDE4DIP, RARB, FBXO34, TTC21A, PCDH1, ATP7B, PZP, KALRN, RGS22, MYO5B, RERE, CLIC3, VSIR, ITPR2, UNC93A, TACR1, B3GALT4, KANK1, MYO5C, LHCGR, TMEM210, MPO, TMEM71, STK39, BMX, CFAP61, SPTBN2, ART3, ERBB2, NTN4, HLF, S100A8, RHBG, NTRK3, TFAP2B, CD24, KCNAB1, DOP1B, TNNT3, HECTD1, PTPN5, EPS8L2, SLC6A14, RBFOX1, PALM, LRATD2, UNC13B, FAM47E, DPYS, NAGK, ALDH1A3, RGN, PYGM, CIDEA, SPAG16, ETFDH, TMPRSS11D, PEG3, LRG1, ADH4, ST8SIA5, ASXL3, KRT13, SCNN1B, PAX9, RIPK3, CDNF, PLEKHG6, AR, ADSS1, HSD17B4, ANK2, MAGI3, CAND2, MAMDC2, MYBPC1, HMGCS2, FOXA1, TEX101, USP53, MLPH, PCCA, RGMA, GAB1, RASAL1, FILIP1

Column: Table_5.xls-p_value_0_05_cor_0_4-protein_coding_Symbol
Caption: expression levels significantly correlated with the seven lncRNAs for functional annotation through Metascape ( **Table S5**)  Click here for additional data file
Genes (653): UBA5, LVRN, CELA2A, TRPM7, PPM1G, CXXC4, PLCH1, RPL24, KRT25, SERP2, TUBA1A, KRTAP2-3, RAB6B, CLPB, COX7B2, WDR35, SPATA20, C17orf78, TXLNG, MIP, KLHL14, FAM194C, WFDC10A, LRRTM4, TMEM270, RPL15, CFAP36, LAMTOR4, MTHFD2, TTC14, USP13, AGXT2, BRD10, HLA-G, NPIPA8, DZIP1L, ARMS2, NDUFAF7, ADHFE1, MYO1G, OC90, BRSK1, CACNA1F, IL3, OR6A2, FABP2, C9orf43, HCRTR2, R3HDML, NABP2, OR13C8, PRSS21, CHADL, RAPGEF5, ACSBG2, ZBED3, OR2V2, TMC2, EPHB3, GPC3, CLDN14, PRY, OR4C45, MESP1, PPFIA4, LRRC3C, TYRP1, FATE1, NANOS2, POMP, MAGEF1, UNC5CL, CABS1, FFAR1, TPBGL, ATP6V1E2, MSH6, PRR23A, SCAP, NDUFAF3, LRPPRC, RTP1, U2SURP, CRYGA, BABAM2, CEACAM19, MYH11, GATD3, PCDHA7, TEX29, VIT, FRMD1, SLITRK3, AK3, USP12, ZNF704, MYL9, KHDRBS3, GLB1, VIPR2, LRIG1, EIF4A2, PLPP6, RPS7, E2F6, FARP1, NPR2, TRIL, MSANTD3, OR52B2, FES, CEP63, UAP1L1, SLC25A36, RBPJL, CNTNAP5, C1QTNF1, PLAAT2, OR10G3, LYVE1, RPLP0, RCL1, EMC10, GPR173, RPUSD3, PXMP2, CDH6, PELI2, RANBP6, OR12D2, SAMD7, TAF1B, UBL4B, ATP4A, CNTNAP3B, EID1, ZNF99, UGT1A5, SCN3B, LIPT2, SMIM36, SLC45A1, KDM2B, ENTPD3, TMEM114, CEBPB, TMPRSS9, AGBL5, VRTN, TM7SF3, CPSF3, ATP6V0E2, SPOCK3, C20orf173, CEBPZOS, CSTL1, EID2B, ANAPC15, POU5F2, BARX1, ARSI, PRSS2, RPN1, SLC16A10, OR2Y1, DDC, MAP3K15, KSR2, MIB1, OR6C65, COX11, OR1G1, THPO, HMCES, SOX14, ZMAT5, ZAN, LRP2BP, CCNB1IP1, EFCAB3, GJA8, F8, FNBP4, RTKN, PSMD8, IFT57, DTNB, DSG2, LIFR, NEDD9, TLE6, DAG1, SLC22A8, GPHB5, C1QL2, TNFSF10, ERLEC1, OR4K2, DET1, PARPBP, TRAPPC3L, NLRP13, WIF1, GPR148, HYKK, HOXD11, NOL4, C2orf68, OR13C4, CBLIF, CSN1S1, PPP1R1C, EMILIN3, KRTAP10-11, PRR18, TRIM15, SUN5, ARL14, TMEM17, CALR3, NXNL2, ZNF419, PDIA6, GRIA4, MGAM2, SPATA22, SUZ12, PNMA8C, SRSF12, HOXA13, ST6GALNAC2, TMED2, SPATA31D4, OR6P1, C6orf141, PCOLCE2, SYT9, LRAT, CABP5, AIPL1, NLRP8, REEP2, WIPF2, C7orf57, WDR5B, ERMP1, SPINT2, SKAP1, LRRTM1, IRX3, OVCH1, IL38, POU4F1, G6PC1, DUSP21, PLPPR1, DRD5, SMARCC1, PDK1, SEMA6D, C1QL1, DNM3, HOXD13, RGSL1, MTCL3, COX17, TSPAN33, EPHA6, SUN3, PDX1, ZNF853, COPRS, ACAD9, FAM234B, TMX4, MED24, FMO3, SNX17, IZUMO3, GPC4, OR4M1, FSBP, PAX6, LCLAT1, GALNT17, PPDPFL, CT45A3, DPYSL3, PPARD, CDC25A, UBE2E3, TMEFF1, OR5F1, CHPT1, CHST11, TEX53, TRIM75, PRM1, MYCN, NAA16, OTX1, GCNA, IL12RB2, ODAM, KCTD19, SCARB1, TMEM92, ALDOC, IAH1, MLXIPL, PGA4, CTU2, COMMD1, KHK, SEPTIN12, DEFB130B, LGALS7, ZNF728, LELP1, PRR23B, OR9G4, PTGER1, ARL14EPL, CASC3, OR7G1, OR11A1, MYNN, EIF2B3, HMGA1, JAK2, ERICH5, FGFR1, CDH22, CSN3, SSX7, FAM43B, ZNF639, TRPV1, CACNA1D, PLA2G6, EIF2AK1, ALKAL2, KDM3A, CITED4, OR5AP2, IBSP, CELF5, PRAME, GRXCR1, ARL4C, OR2T12, LRRC19, EPO, GTF3A, KRTAP4-3, MPPED1, ST13, OR2T29, RBM15B, CSN2, SIGLEC8, EMID1, OR8K1, FABP4, DLK1, DVL3, PGRMC1, KRTAP12-3, A1BG, H2AC11, KCNMB3, ZNF723, ZBTB26, OR4N2, TAF4B, SIAH1, MYOD1, TEX13A, IGF1, GK2, CYP2U1, PSMA7, RIC1, FAM229B, CKAP4, OR10A2, GFY, L3HYPDH, RHAG, ACTL9, OR2D2, INHBC, MORC1, SMO, CRYBA2, ACBD7, GINS2, SGO1, PNLIPRP1, OR2M5, ENHO, MYH15, ATP2B3, OR4L1, RRAS, ZNF784, MIEN1, ACTRT1, ACP1, RNF43, PCDH18, RNASEH1, CHDH, SLC26A3, WNT2, B4GALNT4, PLGLB2, LDHA, FAM171A1, SCN10A, MYO7B, NEUROG1, JAKMIP3, OR52E8, DIPK1B, PRRX2, SETMAR, KHDC1, ABCC8, PRR27, USP27X, YEATS2, SLC6A3, SMIM34, CTNNB1, DENND6A, CRX, LRRN1, OR2AT4, ANP32D, PDE9A, CDC37L1, USE1, PIWIL3, ABI2, DMRTC2, VHLL, FOXD1, KRTAP5-11, SPDYE2, TFAP2B, ZP1, FSHR, RPA3, CLCN4, CHCT1, PDE11A, RDM1, IGSF10, RLN1, CAPN6, OR10W1, HTR3E, ADCY2, TAS2R39, ATP8A2, HTR3D, CCDC102A, MSH2, OR4C5, RUNX1, LYPD4, TEX48, CNBD2, TTLL12, PBOV1, PYGO1, OR5M11, KRTAP6-3, SOWAHA, PRR23C, CIMIP2C, CGB2, VSTM4, SGO2, GPR139, VPS37D, LPIN1, CD58, GYPB, DCX, HOXC11, TMT1B, MLANA, OR2C3, ADGRG4, CFAP20DC, PSIP1, RSPO4, DPCD, TFRC, ENTREP2, MIMS2, ARGFX, PDE4A, ALDH2, RETREG1, MMP20, CYP1B1, OTOGL, VPS37B, FGF18, TET1, ERICH6, ZNF729, WDR87, ZNRF4, ZNF98, ZNF530, PHYH, POMZP3, CFDP1, ALKAL1, C1GALT1C1L, SUGCT, SYT1, THSD7A, TNIP1, ADAM30, TSPAN18, SLC9C1, TUB, LMX1B, HNRNPA1L2, PATE3, CHST10, BRINP2, ANKMY2, VWDE, OR52E4, MSRB3, LRTOMT, CORIN, RITA1, HDDC3, OR2W1, TFF2, RASL10B, WASF3, FOXL1, RND2, ZMYM5, CLPSL2, OTUD6A, FOXL2NB, TFDP3, RNLS, PLGRKT, HOXA4, ADGRG2, SEC22A, SPDL1, SPMIP4, OR2G3, HS1BP3, SHISA2, APOC4, THADA, MMD2, RHOQ, SHC2, POMGNT2, STRC, PRKN, TDRKH, ZFAT, NFIB, MSL1, DNM1, OR6C1, OR6M1, CCDC83, ITLN2, F7, TESMIN, FAM237A, RLN3, GANAB, RFT1, TYW5, BEND2, NUP210L, GPR143, HAPLN3, FOXI3, ATP11C, FZD9, FIGNL2, ABHD10, SPATA6L, SMKR1, OR8B12, DPP4, CALHM4, RLN2, TCTA, LRP2, EDDM13, GNAZ, SPDYE5, FAM47C, OR13D1, CCT4, CALML6, SIX3, CATSPER3, MROH8, DEFB107A, CCNB2, DNAH14, OR2F2, FBXO47, MATN1, COX7A2L, CA11, TAS2R13, DEFB106A, TMPRSS7, ATL2, CRTAP, NFIL3, STT3B, SPATA2L, CRISPLD1, OR10AG1, CACNA1B, MNX1, NR5A1, GATA5, ALPL, SLC1A1, TTLL2, RBPMS2, MMP28, APPL1, PCSK2, HSD3B1, IFT70A, PRR35, COL9A3, CEP290, HOXB9, CNNM1

Column: Table_5.xls-p_value_0_05_cor_0_4-protein_coding_Ensembl
Caption: expression levels significantly correlated with the seven lncRNAs for functional annotation through Metascape ( **Table S5**)  Click here for additional data file
Genes (657): GTF3A, ZNF639, FAM237A, MYL9, EMILIN3, CHDH, OR7G1, PDE4A, ACP1, TFF2, CFDP1, KLHL14, SPOCK3, CLDN14, TFAP2B, ACTL9, CDH22, MTHFD2, SUGCT, FSHR, TMEM270, VHLL, ERICH5, ERLEC1, IL3, CAPN6, SPATA6L, EPHB3, FBXO47, COX17, TFDP3, CDH6, EID1, INHBC, OR6C65, MROH8, ALDH2, ADGRG2, TYRP1, PXMP2, ZNRF4, CALML6, C20orf173, PRAME, WIF1, SMARCC1, C17orf78, LCLAT1, OTUD6A, CFAP36, GJA8, MED24, CRYBA2, PRSS2, TAF1B, SRSF12, USP12, MYNN, ZP1, TRPV1, SPDYE5, EPO, STRC, RHAG, RNLS, TET1, HMGA1, GATA5, JAKMIP3, TMEFF1, WDR5B, SPDL1, SLC16A10, NPIPA8, PGRMC1, CSN3, CCT4, OR10W1, PCOLCE2, GPR173, MSH6, KRTAP5-11, DENND6A, HOXD11, FOXD1, DNM3, BRD10, EIF2B3, LRRC3C, C1QTNF1, AGXT2, MSL1, RTP1, SPATA22, C7orf57, NOL4, TMEM114, PHYH, PLAAT2, SMO, SMKR1, EPHA6, WASF3, OR10A2, ATL2, PRKN, BRSK1, TNIP1, FGFR1, DMRTC2, ARSI, CCNB2, CHPT1, SHISA2, CEACAM19, LRIG1, SPMIP4, RRAS, LRRC51, OTX1, COX7A2L, G6PC1, SETMAR, DVL3, ACTRT1, CRTAP, OR13C8, CCDC83, TMED2, OR2Y1, GANAB, RBPJL, TMX4, ZNF722, EFCAB3, OR2D2, ZBED3, UBE2E3, DRD5, CEP290, CHADL, ZNF99, DIPK1B, B4GALNT4, KDM3A, OR52E8, ZBTB26, CLPSL2, A1BG, DET1, VWDE, OR4C5, PRR27, MSANTD3, PDE11A, ZNF723, OVCH1, MMP20, CTNNB1, MNX1, DSG2, ANKMY2, ATP11C, ENTPD3, ARL14, PATE3, PTGER1, PPARD, DTNB, PSIP1, DNAH14, FARP1, MLANA, OTOGL, LRRC19, EIF2AK1, EDDM13, APPL1, H2AC11, MGAM2, OR2G3, PELI2, POMZP3, USE1, GK2, APOC4, CLPB, HNRNPA1L2, POU5F2, OR10AG1, CABP5, CKAP4, OR4F17, TMEM17, DPP4, HCRTR2, NXNL2, GPR143, VPS37B, SEC22A, SPATA31D4, DUSP21, ZMAT5, GPR139, LIPT2, ATP4A, LYPD4, CBLIF, ZNF419, SPATA2L, UNC5CL, TSPAN33, ZMYM5, RSPO4, MIEN1, RITA1, NPR2, PLCH1, CYP2U1, PRY, DDC, ZNF729, CTU2, HS1BP3, PARPBP, PRR23C, RPN1, THADA, SKAP1, OR2C3, SLC25A36, AGBL5, RPA3, AIPL1, OR52E4, OR4N2, TMPRSS7, TRIL, DEFB106A, RIC1, FOXI3, NR5A1, OR8B12, MSRB3, ERMP1, MSH2, PDK1, USP27X, ENTREP2, SUZ12, IL38, PRR35, IBSP, ODAM, TMT1B, OR2AT4, RPL15, MYH11, CHST10, USP36, MYH15, KRTAP2-3, YEATS2, CORIN, TMPRSS9, CEBPB, RPL24, RCL1, DPYSL3, FGF18, RGSL1, PSMA7, OR6M1, VIPR2, TEX29, SIX3, TRPM7, SLC1A1, POMGNT2, SNX17, CYP1B1, EMC10, PNLIPRP1, VSTM4, FABP2, FOXL2NB, CHCT1, FAM234B, PSMD8, DLK1, VRTN, MAP3K15, KRTAP10-11, NLRP13, IRX3, WFDC10A, PDE9A, FSBP, CD58, IFT70A, MMD2, NLRP8, SPDYE2, TSPAN18, LRAT, RNF43, TEX53, ERICH6, UBL4B, COPRS, OR5F1, FES, OR2T12, PCDH18, CRISPLD1, PRM1, IAH1, NABP2, SEMA6D, FATE1, RUNX1, KCTD19, TRIM15, RPS7, GALNT17, BABAM2, CNNM1, COX7B2, KRTAP4-3, RLN1, OR8K1, FAM194C, ST6GALNAC2, HOXD13, LYVE1, CIMIP2C, F8, F7, BEND2, FZD9, OR4K2, KRTAP12-3, ATP2B3, SCARB1, SIAH1, OR2V2, DEFB130B, GRXCR1, MATN1, PDIA6, OR11A1, TEX13A, IGF1, MYO1G, FNBP4, CNTNAP3B, FRMD1, HOXB9, CDC37L1, EIF4A2, ADCY2, PRR23A, TCTA, RBPMS2, TESMIN, KRTAP6-3, TUB, GPC3, WDR35, FOXL1, LMX1B, E2F6, TEX48, FAM229B, TMC2, FAM171A1, OR6C1, COX11, PAX6, MLXIPL, OR2F2, PCSK2, SAMD7, GINS2, PRR18, CALHM4, TTC14, LRPPRC, REEP2, COL9A3, VPS37D, GLB1, R3HDML, FAM43B, TNFSF10, C1QL1, ZNF704, CATSPER3, THPO, DZIP1L, POU4F1, HSD3B1, ZFAT, CRYGA, CCNB1IP1, SERP2, FAM47C, ARMS2, HMCES, RETREG1, C1QL2, LGALS7, ARGFX, C6orf141, KHDC1, ZNF853, TFRC, TRIM75, PCDHA7, DCX, ZNF784, OR2W1, PPP1R1C, CELA2A, CITED4, WNT2, MMP28, OR52B2, ALKAL2, GPC4, OR5AP2, CT45A3, LDHA, PWWP4, CELF5, SGO1, IL12RB2, IFT70B, BARX1, SMIM34, OR5M11, TAS2R13, HYKK, LIFR, NANOS2, HAPLN3, PDX1, RASL10B, OR13C4, RBM15B, VIT, OR1G1, ADHFE1, OR2T29, KHDRBS3, UBA5, MIMS2, CGB2, STT3B, MPPED1, ARL4C, CXXC4, ALPL, WDR87, CCDC102A, ABCC8, ALDOC, EID2B, ACBD7, WIPF2, PPFIA4, DNM1, TTLL12, IFT57, FABP4, RAPGEF5, C1GALT1C1L, BRINP2, PLGLB2, NDUFAF3, CFAP20DC, ACAD9, TTLL2, PIWIL3, TDRKH, PYGO1, OR12D2, SMIM36, OR6A2, ATP8A2, TAF4B, RTKN, RPLP0, SEPTIN12, GRIA4, TLE6, GPHB5, MIP, RANBP6, LAMTOR4, POMP, ADGRG4, KSR2, RPUSD3, OC90, ADAM30, LELP1, THSD7A, RLN2, CHST11, OR13D1, KCNMB3, JAK2, FFAR1, SOX14, GATD3, SLC26A3, TXLNG, SLC45A1, CA11, PRR23B, ZNF728, ALKAL1, OR10G3, DEFB107A, KRT25, ANAPC15, OR6P1, LVRN, MAGEF1, C2orf68, TAS2R39, DAG1, PNMA8C, SCN10A, MTCL3, ARL14EPL, SPINT2, ANP32D, TPBGL, RAB6B, HDDC3, MYO7B, CSN2, CNTNAP5, ACSBG2, SLC6A3, PLPP6, TRAPPC3L, DPCD, GNAZ, PLPPR1, MYCN, TMEM92, PPDPFL, KDM2B, RDM1, CRX, CEBPZOS, NAA16, NUP210L, OR2M5, EMID1, HOXA4, NEDD9, RFT1, SSX7, ST13, SCN3B, MIB1, PRSS21, SLC22A8, RNASEH1, SOWAHA, ABHD10, OR4M1, GFY, GCNA, SIGLEC8, CACNA1B, SUN3, NFIB, ENHO, CSTL1, PRRX2, NDUFAF7, GPR148, SPATA20, HLA-G, RLN3, COMMD1, NEUROG1, CACNA1D, SYT1, LRRTM4, SYT9, L3HYPDH, SLITRK3, TUBA1A, CNBD2, OR9G4, HOXA13, SLC9C1, CPSF3, PGA4, OR4L1, LRP2, AK3, C9orf43, PPM1G, SUN5, MORC1, TM7SF3, PLGRKT, ITLN2, CEP63, LPIN1, CABS1, MYOD1, ATP6V1E2, LRRTM1, SGO2, SCAP, CACNA1F, ZNF530, ZNF98, GYPB, SHC2, TYW5, CDC25A, HOXC11, HTR3D, FIGNL2, PBOV1, MESP1, CALR3, HTR3E, IGSF10, LRP2BP, NFIL3, UAP1L1, ATP6V0E2, RHOQ, CASC3, ZAN, LRRN1, ABI2, U2SURP, IZUMO3, KHK, PLA2G6, CSN1S1, USP13, CLCN4, OR4C45, RND2, FMO3
